Paper: PMC7020938
Source: Rummagene, which extracts columns of genes from supplementary tables. Genes are given as human symbols even where the study used another organism, and not in the table's order.

Column: NIHMS1525420-supplement-Supplementary_Table_3.xlsx-24H_Hypoxia_DEX_genes_minus_con-GeneID
Caption: fold change ≥ 1.5; hCS from 3 hiPS cell lines in two differentiations experiments; **Supplementary Table 3**
Genes (851): CDK1 BHLHE40 IPMK ADCY8 MTHFD1L CENPF SLC6A9 ACAT2 N4BP3 CDH11 GORAB CHST2 WDR54 NNAT QPRT TFRC TMEM198 H2BC4 PLP1 TP53INP1 ATF4 KIF20A TCIM IGFBPL1 OSTC TP53I11 VEPH1 CHPF F2R GMIP VCAN HYAL2 HSPA13 TACC2 MOXD1 MYDGF DSC1 GLUL SNCAIP GGA2 HERPUD1 PCDHB4 CABP7 NAMPT MCM2 ZBED1 KDM4C PARP8 CITED2 HDHD5 SEC61A1 NEUROG1 SERPINH1 SPICE1 KIAA2013 HMGB3 FAM216A P4HA1 CFAP96 SPHKAP RUNDC3B ENO2 HES5 IRS4 BUB1 UBE2C AMER2 ADORA2B DKK3 SEMA6C HM13 PDIA4 HK1 TXNDC11 KLHL3 OTUD6B NDP NHSL1 TSKU MICAL1 LINGO3 MAP6D1 VPS37C SAP30 CDK5R1 IFI44 CNNM1 MCM3 NR2F1 PAICS XRCC2 RPN1 CLVS2 GPRC5C ZBTB21 AMBN TET1 CRYBG3 ING2 GMPPB SNCA RWDD2A WNT10B ANKRD37 CDCA8 FLNC MAOA PFKFB3 SEMA5A HUNK MLEC RNF208 P3H2 SNN AURKB BORCS6 EVA1B MANF PAX7 EFNA3 SPTBN2 RTN1 IER5L CASZ1 KLHL13 SMYD2 UGDH VLDLR GABRA3 SNTA1 MEGF10 GCNT2 TNFAIP3 CANX ADM2 OTX2 MTHFD2 ANGPTL4 HMGB1 KLHDC8A ATXN2L LMAN2 PCDHGC3 TROAP MIMS1 EPB41L4B ARHGAP11A KCNH7 GATM DNAJC25 COPG1 EMC9 CDC20 ACSS1 H2BC12 ANKH USP46 CEMIP VDAC1 KDM7A LIX1 CTDP1 DPCD ATF7IP ARHGEF37 RAB31 RASGRF1 APCDD1 PPARGC1A GARS1 CDCA7 KCTD16 ST7 CXCR4 ARLN IGDCC3 HDLBP DIPK2A TAGLN2 SLC8A3 MCHR1 INPP5B NCR3LG1 TTYH1 BCOR THBS2 AKAP17A MMP15 HYOU1 GOLPH3L MBNL2 ADAMTS20 TBC1D22A NANS OBSL1 RNF181 PDZRN3 ALDH1L2 CHRM4 PRMT2IP ADPRS FKBP2 OSBPL6 SH2D3C DDX3Y ALDOC ST8SIA2 KDM5B MID1 IL33 HK2 COL1A2 PDE4C SDF2L1 AARS1 PREB IGFBP3 NEBL ZNF395 KLHL25 MIDEAS CDC42EP4 DDIT4 CX3CL1 SLC2A1 VSTM2L SEC11C PLAT IGFBP2 MIF TPD52 MNMIP1 VWA1 COL26A1 ZNF160 CKAP2 RASSF2 ANLN WFS1 COG3 SIAH2 LDHA PALMD CEMIP2 MYO1E PDGFRB LONP1 POU5F1 UNC5B PI15 P4HB PGM3 CCND1 AMPD2 INTS13 TMED9 FAM89B NOL3 TRIM62 CRY2 GALNT18 FBXO42 SFRP1 TMF1 PPFIA4 SHMT2 CRISPLD1 RLF ZDHHC23 TMEM263 BRINP3 ADAM19 DOK3 ADGRA3 SH3BGRL GAS7 SPCS2 RGS7BP SEL1L IFT70A PTPRZ1 STMN1 WSB1 SEC14L2 FEM1C GPR155 VASN PNRC1 AK4 ANKRD11 ATP7A TUBA1B TMEM214 BNIP3L RNF113A SELENOK NIBAN1 SERTAD2 ZNF667 MAD2L1 CDC6 SLC25A3 COXFA4L2 BEND4 PSAT1 GPT2 PTTG1 ARMCX3 CCNB1 ODAD4 CDKN2AIP TBC1D1 SCARA3 PTX3 NCKIPSD MTFP1 PLCH1 BCAT1 EZR IRF2BP2 SLC39A14 DDX41 BEND3 MAGT1 NIM1K CDH24 PPP1R17 RMI1 FOSL2 THSD4 FAM181B HRK GCC1 ARSB SLA DBP ZNF12 TNS3 PRKX SLC16A6 PAPPA2 KIF3C CCDC177 PCDHGB6 TRIM5 HLA-A RAB30 LMO2 PLK2 ISLR2 FAT4 PDK1 DNAJB9 PPP2R5B SLC16A1 FBXO16 MFNG JMJD6 SERGEF KLHL14 UFSP2 KIF4A CDK2AP2 TRIM39 JUN PGK1 FICD ULBP1 SND1 SLC12A2 PLK4 NTS HEY1 TSPYL2 DGCR8 INF2 CYGB TPI1 DDAH2 TFR2 COL11A1 HPCAL1 CRY1 RGMA BTG1 GJD2 SEC61G AVPI1 JMY SEC23B GOLGA8A KDM3A PHLDA1 SPRY4 PCNA IGSF9 SEMA6B MCC SCN3A POU4F1 PACSIN2 TMEM243 ASS1 PER3 ATAT1 SLC7A5 SPSB2 IRX1 CDHR1 ZNF292 LYSMD3 EPHA7 GPHN MPPED1 EDN1 ADCYAP1R1 TNIP1 CNR1 CEBPB EGLN3 MDFI TMEM132A KCTD11 PDIA3 TMED2 PCDHB15 ASPH H3C12 ERO1A DCX P4HA2 SLC7A3 CHPF2 GPR21 THSD7A UAP1L1 ST6GAL2 ZNF654 HNRNPAB ZNF470 XBP1 TMEM255A LAMA1 PCDHGC4 SLC24A2 MFSD2A INSIG2 PLEKHA2 CLMP P3H3 EIF4EBP1 UAP1 NDE1 AZI2 GOLGA5 CDKN1B STX5 TRAM1 NR1D1 PTPRO PRSS53 RCBTB1 NOG NFATC4 LMO1 GAL3ST4 MARCKSL1 PIGA FBXO32 SYVN1 PRC1 PPP1R10 LRRC4 ADRA2A SLC1A4 DERL2 RBPJ FDPS CLK3 CENPE ERF KIF23 LIMD2 ADM GSTA4 RIOK3 TNC NCAN HEG1 BEND5 GZF1 TRIT1 PNPLA8 NDUFS5 E2F1 JAKMIP1 ALDOA AJUBA ECT2 IARS1 LFNG SSR3 PRDX1 PGM2 CARS1 SLC35B1 TNR PRKRIP1 MSTO1 FUT9 VCAM1 PCK2 SELENOS GYS1 HES6 FRMD4B DDR2 FURIN RAB11FIP5 ZNF790 NDRG1 ATG9B EIF2AK3 GAP43 CD9 LHFPL6 RAB20 SEC14L5 SRPRB IFI44L FAM114A2 ZBTB7B RAB39B TMEM145 SAMTOR IKBIP SLC2A3 PYCR1 TUBB4A SVIL ERRFI1 CTPS1 ARMH4 DDIT3 STC2 NDNF CGNL1 SEMA3A SFRP2 STRADA FOS LITAF TRIM66 CBX4 TMEM39A EFNA2 H2BC11 SCD SOX11 PDIA6 ZNF215 CA5B EIF2S2 AMPD3 EOMES TCAF2 PCDHGB7 AOPEP RORA GADD45G CTH STC1 PPP1R3C PIH1D1 DNAJB11 TMED7 EFNA4 RCOR2 MPI TCEAL2 PFKP CRELD1 SYTL2 TUBB DLGAP5 FAM162A EPAS1 VOPP1 PER2 HLA-E LYN MIS12 ESPN FZD7 CNTNAP2 MKI67 PPP1R3B MYCL MRPL17 CABIN1 ARPP21 HSP90B1 ERP44 SLC16A3 TUB TAF9B VGF USO1 LRRC55 PLOD2 GPI SDC1 CHRDL1 SLC37A1 RASSF1 ASPM CRELD2 ANKZF1 SURF4 CA9 LZTFL1 OTOF TOP2A FGFR3 LRP3 PTP4A1 ABCB6 TMEM35A SFMBT2 DLL4 PDK3 MYORG CYP26A1 FREM1 SPRY1 SPATA17 APLN QPCTL MICALL2 ISCA1 SESN2 PCDHB6 SLC26A6 H1-3 TCP11L2 H1-5 SLC33A1 WIPI1 FKBP15 TSHZ3 SHISAL1 TMEM50B IGFBP5 RNASET2 LRP2BP AK2 DNAH11 LOX TNFRSF12A NES FNDC3B RYR2 MOB3B MSI1 SERP1 AIF1L PGM1 RSBN1 PCP4L1 WDR45B KLF10 TRIB2 ANO7 KDM6B ADCY1 CPLX2 SEC61B IGSF3 ENO1 TIMP2 HILPDA CYB5D1 DNAJC3 HSPA5 KLF16 ID4 FSTL5 SYNM RFTN1 BCHE H2BC18 GRM4 PPIB CHAC1 VEGFA GNB3 EGR1 PCDHB2 VXN CALR MPP2 PREX1 ALKBH5 PLOD1 XPOT WARS1 LIN7B IQGAP2 THAP8 NFIL3 STARD4 GMPPA FKBP14 DERL3 NFXL1 RUNDC1 PDIA5 USP37 DIRAS3 MLLT11 APC2 TMSB4X LY6E JAM2 CISD2 ZNF331 MDGA2 ZNF436 MYCN MPC2 SEC24D CFAP44 FABP7 ASNS DTNA TMEM169 HLA-B GAS2L3 CCDC28B PFKFB4 USP28 GOT1 PER1 COL3A1 VKORC1 ZDBF2 SMAD7 BUB1B RRBP1 PIMREG SLC3A2 PLCB4 NUCB2 NOCT CCPG1 SLC6A1 CIART ERO1B ATF3 GRIP2 RASSF7 LMO3 ZBTB2 RAPGEF4 GRPEL1 LMAN1 ATF5 RORB FGF11 EDEM2 CCNY ST18 SPAG4 POFUT4 KDM4B PCDHGB4 ZNF439 SLCO1A2 TNFRSF10D MAP1LC3B KISS1R SPATA31G1 PCDHB5 DMGDH KPNA2 GBE1 SUMO3 MARS1 TARS1 B2M CEBPG EGLN1 MAFF EDEM1 NDST4 ING1 LZTS1 HLF TRIM9 SORCS3 CPXM1 UBE2E3 MYH9 PGAM1 RBAK BHLHE41 ZNF841 FGFBP3 ALG2 YEATS2 FN1 BET1 ADAM28 MMP14 YARS1 TBL2 DUSP9 NETO2 NGLY1 FEZF1 PTH1R SNX25 PKM TMED10 NELL2 MAGOHB MXI1 ARRDC2 CREB3L2 MAP2K1 PMP2 KIF14 TRIB3 BCL3 FABP5 DDIT4L PLEKHO1 TMEM98 SEC24A HLA-C PON2 NRIP3 SUN2 PEA15 NDST3 PANX2 SLC7A1 BNIP3 CHST1 GAREM2 STT3A

Column: NIHMS1525420-supplement-Supplementary_Table_3.xlsx-24H_Hypoxia_DEX_genes_minus_con-GeneAnnotation
Caption: fold change ≥ 1.5; hCS from 3 hiPS cell lines in two differentiations experiments; **Supplementary Table 3**
Genes (870): RPN1 FAM181B LMO2 LHFPL6 OSBPL6 CENPE PPP1R10 CNR1 ING1 NOG TBL2 CFAP96 POM121C COL3A1 ARHGAP11A PLAT CDC6 SMYD2 TRIT1 PALMD DPCD DNAJC25 NIM1K MT-ATP6 MOXD1 PCK2 EPHA7 C2orf81 CDK2AP2 ZBTB7B INF2 KLHDC8A PDZRN3 RFTN1 KIF20A MT-CO2 SLC16A1 TMED7 KDM4B PRDX1 AJUBA AOPEP TMED10 SPATA31G1 ZNF395 IGDCC3 SLC12A2 ALDOA RASSF1 KIF14 SLC1A4 FKBP14 YEATS2 PTPRZ1 PEA15 ENO1 NDST4 SNX25 E2F1 CARS1 FZD7 NDUFS5 TIMP2 CCDC28B ANKRD37 P4HB ATXN2L CREB3L2 MLLT11 ODAD4 LRRC55 MTFP1 ALDH1L2 TNR PRKRIP1 WSB1 DERL2 RASSF2 ST8SIA2 ULBP1 GAS7 ZNF436 SNCAIP PIMREG BCL3 KDM3A TBC1D1 ERP44 HSP90B1 FAM162A HES5 SNTA1 NDRG1 MYCL STARD4 GCNT2 ST18 NEUROG1 FNDC3B LITAF P4HA2 HLA-A MT-ND3 FKBP2 LMO3 IRF2BP2 RAPGEF4 PTP4A1 CEBPB NUCB2 SESN2 SOX11 SLC6A9 PI15 UGDH TCEAL2 CDK5R1 CPLX2 ANO7 H1-3 TRAM1 MT-CYB PCDHGC4 RNF208 CNTNAP2 CHRM4 AKAP17A VEPH1 FREM1 H3C8 EPB41L4B GORAB CRELD2 SFRP2 RBPJ ARSB ERF TACC2 ZDBF2 EOMES KIF4A MID1 SPCS2 BTBD8 PTTG1 EPAS1 P4HA1 MAFF PFKFB4 GOLPH3L ZNF790 IGSF3 MANF EFNA4 NFIL3 MT-CO3 BTG1 FOSL2 RLF RMI1 RCBTB1 KLHL3 MICAL1 SELENOK ZNF470 KLF16 PCP4L1 BEND3 GOLGA8A GPT2 DOK3 RYR2 TPD52 SDIM1 GRM4 GMIP GRPEL1 CXCR4 IPMK SYNM ADAM19 AIF1L FAM89B RNF113A SLC26A6 F2R RNASET2 P3H3 HEG1 PIGA KISS1R ST7 RAB30 DIPK2A PLEKHA2 MEGF10 GMPPB CIART TRIB2 ARHGEF37 PDK1 H2BC18 PDK3 SLC39A14 IRS4 SEL1L TFR2 AMPD3 LOX PPARGC1A EIF2S2 MIF USP46 CDHR1 ARPP21 SEC61A1 ADCY1 DDAH2 MXI1 APLN DDIT4 CCDC177 MTHFD1L PSAT1 ZNF667 HM13 BCHE LONP1 RGS7BP QPRT LMO1 SLC2A1 RNF181 RIOK3 MYO1E PLOD2 PRMT2IP SFMBT2 H1-5 KDM5B INSIG2 IFT70A PREB PGAM1 CISD2 DDIT3 USP28 LRP2BP TSPYL2 GAL3ST4 CHAC1 PREX1 PGM3 MAGT1 JMJD6 ASNS NDP CALR HK1 TCIM VGF RRBP1 LFNG CEBPG OSTC SERP1 SHISAL1 PNRC1 FN1 EDEM2 RGMA PGM1 EZR YARS1 ATG9B TNFRSF10D GALNT18 CX3CL1 SAP30 HK2 RAB20 TMEM169 PNPLA8 XBP1 RAB39B STT3A BHLHE41 PGK1 SIAH2 ANGPTL4 DTNA NRIP3 MT-ND1 TOP2A NGLY1 PDGFRB LYN SEC61G ADORA2B OTUD6B SEC61B KCNH7 TET1 AK4 RUNDC3B APC2 SORCS3 UBE2E3 MMP14 GSTA4 VKORC1 P3H2 ZNF841 SSR3 SPAG4 H3C12 GBE1 CDCA7 NCR3LG1 FABP7 HES6 GOLGA5 CHST2 SPHKAP TPI1 JAKMIP1 PANX2 ADPRS DCX CTH KIF23 PDIA3 TUBB NEBL SAMTOR THAP8 SEMA6B DDX3Y GYS1 PCDHB16 NFATC4 DIRAS3 ADM GOT1 IGFBP3 GPRC5C COG3 VWA1 MAD2L1 GNB3 SERGEF XPOT MIS12 PMP2 PLOD1 MCM2 SND1 VXN CA5B CRYBG3 LMAN2 WDR45B FLNC ASS1 EFNA2 ZNF215 SLC33A1 ERRFI1 EIF2AK3 PACSIN2 CBX4 HLA-E FGFBP3 SEMA3A MAP1LC3B ERO1B EMC9 CCDC163 ADAMTS20 ATF3 TRIM39 ADAM28 TP53I11 KCTD11 RCOR2 GLUL NDNF TUBA1B FAT4 NR2F1 MAP2K1 TUBB4A CITED2 KLHL13 OBSL1 HILPDA PLCH1 NCKIPSD PRC1 GPI SH3BGRL ARMH4 RASGRF1 WIPI1 SPTBN2 TARS1 TAGLN2 SYVN1 CDKN1B VPS37C SEC23B RAB31 CA9 SERTAD2 FICD AARS1 GPHN VEGFA PCDHB15 TNFAIP3 ISLR2 GMPPA PAPPA2 WDR54 HMGB1 ARLN H2BC12 CKAP2 MT-ATP8 AVPI1 GZF1 USP37 CPXM1 MAOA CLK3 TTYH1 HDLBP TMEM35A AMBN MPI MRPL17 CHST1 SUMO3 NDE1 STRADA TRIM5 JAM2 SLC16A6 SLC8A3 UHRF1 SDC1 MTHFD2 TMEM132A CRISPLD1 PKM BEND5 ACAT2 HRK IGFBPL1 HMGB3 MSI1 PPP2R5B ASPM DGCR8 GAREM2 VSTM2L BHLHE40 PON2 VOPP1 UAP1 ECT2 CD9 ANLN CLMP CYGB FDPS AZI2 TCAF2 PER1 CTPS1 MCM3 HLF SEC24D MCHR1 IFI44L PPP1R3B POU5F1 KLHL25 PFKP CABP7 SLC7A5 MAGOHB COL11A1 MNMIP1 TRIB3 TMEM263 SNN WFS1 BEND4 CFAP44 DSC1 UNC5B SEC24A EGLN3 THBS2 CHRDL1 CCPG1 TCP11L2 NELL2 PDIA6 ERO1A FGFR3 DLL4 MFNG HYAL2 PTX3 SVIL ZNF292 ARMCX3 DNAJB11 TMSB4X APCDD1 PGM2 RORA NFXL1 SEC11C NIBAN1 CRY2 MT-ND2 PPP1R17 SCARA3 DNAH11 LIX1 WARS1 MDFI SLA NNAT ABCB6 IGSF9 FEM1C KCTD16 TNIP1 TMEM98 TRIM66 IGFBP5 LY6E ADGRA3 TSKU NDST3 SCN3A BCOR GATM PCDHGB4 XRCC2 VCAM1 GPR21 PCDHB5 VDAC1 MKI67 IGFBP2 RAB11FIP5 PAX7 CDC42EP4 PAICS EVA1B TMEM243 PRKX TNC LRRC4 DUSP9 CDH11 LIMD2 MYH9 ESPN TP53INP1 DDIT4L PCDHGB7 TFRC MDGA2 NTS DKK3 KDM7A MT-ND5 TROAP CHPF2 BRINP3 PCDHB4 PIH1D1 EGR1 PER3 FBXO32 CDK1 TMEM198 VASN AURKB DDR2 H2AC14 FBXO16 SHMT2 RWDD2A SUN2 PLK2 ST6GAL2 GAP43 PYCR1 MIDEAS WNT10B HSPA13 PDE10A VCAN SFRP1 SLC2A3 PTPRO FRMD4B VLDLR ALG2 ADCY8 THSD7A CASZ1 NHSL1 GJD2 CDH24 NOL3 TMEM255A PRSS53 SPRY4 MAP6D1 RUNDC1 COXFA4L2 EDN1 SLCO1A2 MPPED1 SRPRB GRIP2 POFUT4 MYORG PARP8 CABIN1 USO1 DLGAP5 FGF11 FBXO42 CDC20 LRP3 TRIM62 PDE4C NAMPT SDF2L1 NETO2 ISCA1 ASPH PHLDA1 ANKRD11 BUB1 IRX1 PCDHGC3 TNS3 CEMIP MICALL2 HNRNPAB KLF10 THSD4 MARCKSL1 CTDP1 ZNF331 ADRA2A ATF5 CYP26A1 DDX41 PLEKHO1 FURIN PTH1R SEC14L5 TUB IER5L RTN1 INTS13 MMP15 RORB CHPF CENPF DERL3 FAM114A2 CYB5D1 EIF4EBP1 FKBP15 PCDHB6 SCD SPATA17 KDM4C ANKZF1 CCNY DNAJB9 PCDHB2 ATF7IP ACSS1 HEY1 AK2 TSHZ3 BNIP3L UBE2C TNFRSF12A LINGO3 ALKBH5 PFKFB3 ADCYAP1R1 PMS2 MYDGF TBC1D22A KIF3C PER2 JUN IFI44 COPG1 PPFIA4 ZBED1 PDIA4 UFSP2 RBAK GPR155 TMEM50B ZNF654 STC2 STX5 TMED2 AMPD2 OTX2 BUB1B CLVS2 FAM216A ADM2 FOS CDKN2AIP SERPINH1 TXNDC11 FEZF1 SYTL2 HPCAL1 SURF4 SEMA5A MYCN ANKH NOCT SLC24A2 TMEM39A PPIB TMEM145 BORCS6 DBP ZNF160 BCAT1 HSPA5 STC1 MLEC CANX MOB3B EDEM1 PDIA5 EGLN1 COL1A2 ZDHHC23 KLHL14 OTOF PPP1R3C ARRDC2 MFSD2A LAMA1 LZTFL1 RASSF7 ZBTB21 SPICE1 TAF9B FUT9 AMER2 ING2 SLC7A1 QPCTL LIN7B PLK4 CRY1 CGNL1 ALDOC NCAN PCNA MARCKS CDCA8 GCC1 GAS2L3 LMAN1 HLA-C FSTL5 IARS1 SEMA6C ZBTB2 ID4 HYOU1 SPRY1 IQGAP2 EPOP TRIM9 IKBIP SLC25A3 NR1D1 POU4F1 CEMIP2 TMEM214 RSBN1 PCDHGB6 SLC16A3 SLC35B1 CNNM1 DMGDH PLP1 DNAJC3 STMN1 INPP5B SLC3A2 B2M LZTS1 SEC14L2 SLC7A3 HDHD5 MCC ATF4 TMED9 FABP5 SH2D3C TMF1 N4BP3 SPSB2 MPC2 KDM6B SNCA GABRA3 PLCB4 ZNF12 HUNK HERPUD1 LYSMD3 ATP7A LDHA KIAA2013 JMY MSTO1 UAP1L1 EFNA3 CCND1 NANS ENO2 ZNF439 MPP2 GADD45G HLA-B BNIP3 SLC6A1 CCNB1 H2BC11 NES SELENOS KPNA2 MBNL2 CRELD1 COL26A1 SLC37A1 ATAT1 GGA2 BET1 IL33 SMAD7 MIMS1

Column: NIHMS1525420-supplement-Supplementary_Table_3.xlsx-48H_Hypoxia_DEX_genes_minus_con-GeneID
Caption: fold change ≥ 1.5; hCS from 3 hiPS cell lines in two differentiations experiments; **Supplementary Table 3**
Genes (1314): TUBB4A TCEAL1 ANKZF1 CXCR4 INSIG2 P4HA2 SSR2 DEPDC1 BIRC5 BCAT1 PTPRO TUBB ROBO3 TEAD2 KDM5B GADD45G BTG1 GULP1 NIM1K P3H2 CENPH DUSP5 DHCR24 ROGDI TRIB3 GPX3 SYNE2 CEMIP WDR25 TLE5 NME4 FEZF2 PAM PTPRC LRRTM3 NECAB1 ASPM KLHL21 TIMP2 RPS4Y1 PGK1 SLC17A7 SNCAIP UAP1L1 ATF5 GRPEL1 GAS2L3 SRPRB TBC1D22A SLC6A1 SEMA3A SFRP1 NEUROD2 CDK18 NRSN1 RASGRP1 NDP WDR76 FLOT2 TSPAN4 TMEM163 SOX9 RACGAP1 GPR63 B3GAT2 CHST10 SLC12A1 MICAL1 FBXO25 PCDHGC4 ZFPM2 MAP1LC3B FRMD4B FABP7 ST6GAL2 MYH15 WTIP RHOC FKBP2 KCTD11 BCL11A CFAP44 PPIB KIRREL1 GPR155 H2BC13 DUT KIF3C ADGRB2 NFIA RAB39B MDGA1 LMAN1 EOMES BHLHE40 ADAMTS3 METRN NCAN FKBP3 P4HA1 BET1 CSRP2 FUT9 CABP7 PLK1 SLC1A3 ACSS1 CDK2AP1 ALG12 LIN7A P2RY11 GPC5 SLC24A2 SEL1L WDR45B TTYH3 IFI44L HILPDA LDHA PTP4A1 ISLR2 GAREM2 H2AJ PMP2 SPCS3 PTPRZ1 JUNB INHBE AZI2 SPAG4 IDE CCNA2 THRB MAPK12 SRP14 KCNA1 RAB3B RPN1 GYS1 SLC2A1 SPATA31G1 ARCN1 TNIP1 SHISAL1 GPM6A PTPRH GADD45B ESPL1 CHPF2 DTNA PTGFRN FOXP2 NSMF SRPRA APLN SLC8A3 ERO1A ARID3B KIZ OSBP CTDP1 KCNIP3 FBXO42 GOT1 SELENOS SLC4A4 CPLX2 ARHGAP11A B3GAT1 TCAF1 TMEM38A EMX1 ID3 ASPNAT PLCH2 ACAT2 OSTC FAT4 PLEKHG5 MMS22L SLITRK1 PIMREG TRIM13 MAP3K21 ZNF70 ERAP1 BEST1 DERL1 HDLBP HMGA1 DDX41 ANKRD11 WIPI1 PDE4C NOG PTPRN KIAA1671 MTHFD1L XRCC2 DERL3 MELK C18orf54 PANX2 C11orf87 HLA-B RNMT LIX1 CELSR2 KMT2C GFRA1 CHRM4 SEC11C ZNF331 LRIG3 SRP54 PCK2 STOX1 CALR H2BC11 AURKB PSRC1 KIF15 CRY1 HJURP KLHL14 ERO1B XPOT PDIA5 NUS1 UBE2C KCNAB1 PTH1R RAI14 PLCH1 CNIH2 SUMO3 LRP3 SOX5 STK17B COPG1 GATM HMGN3 GPM6B EPHA7 CENPU RNASET2 IQGAP3 LOXL2 WNT10B HERPUD1 KIF11 KATNBL1 LRCH1 PIK3C3 CLVS2 CD9 GPR85 ARF4 TAF9B KLF10 CHPF CEP97 H2BC12 ESPN FSTL1 XBP1 LRTM2 MAZ KNL1 SPATA2 MBNL2 PID1 EGLN1 PTGER3 CAPN6 TVP23B CTSC COG3 EML1 NAE1 DNAJC25 LYSMD3 ZNF654 DERL2 TMEM39A TSKU LRRC20 GDF7 AEN AMBN RLF H3C4 PCDHGB4 EGLN3 PSD3 ADCY1 SLC33A1 SMC4 EMID1 MEGF10 PXN RELN ARHGAP45 SHMT2 ATG13 LOX IER5L CYB5D1 MICALL2 SAPCD2 FAM43A RTKN2 RASSF2 RRBP1 TARS1 SLC6A9 TBC1D1 PLP1 DRAXIN STMN2 PHLDB1 DMRTA2 CKS2 WWC1 PLXND1 ATAT1 UBE2E3 IGSF9 EARS2 HES5 MYO5B SEPHS2 CLBA1 MYDGF YDJC NTSR1 PPFIA4 GMIP PIF1 NDRG1 QPRT DENND1C PLXDC2 RYR2 NSG1 FAM111A CHST2 RTN4RL1 USP37 ADORA2B MAFB HYOU1 EDNRB PDZRN3 PPP1R9B SELENOK SEC24D FDFT1 RAPGEF4 AGAP2 NAB1 SEC24A ABRACL OTUD6B CDK1 SEMA6C CCDC30 SND1 SLC9A8 DDIT4L HSPA9 BLOC1S4 IL33 GAS7 NETO2 DCX PLEKHG4B AASS TCF4 ERP44 RPP25 ADAM28 GTSE1 ARSB TXNDC11 RNF126 NEUROD4 ADAMTS10 MMP15 ATF4 IFT70A IFI44 PDE1A IGFBP3 ATXN2L VPS37C SDHAF1 GABRE DRC8 SLC7A1 MCM2 RNF112 RNASEH2B CKAP2 EPAS1 RORB JMY BHLHE22 MSI1 MXD3 AIF1L GADD45A RUSF1 ABCD2 FJX1 OLFML2B ULBP2 NCKAP5 RNF182 LAMA1 UCP2 IFI6 GMPPA VWA1 DOK3 USO1 PPP2R5B H2AC13 PHYHIP TMEM145 CCNB1 CAND2 PLOD1 SMIM14 VSTM2L SPTY2D1 TMEM169 NCAPH PFKFB4 PLK4 LHX9 VOPP1 ZBTB18 TMEM200C MPST MCM3 AOPEP PTN SMAD7 SCARA3 ECT2 NEUROD6 MAP6D1 PPP1R15A DNAJB2 ARRDC4 N4BP3 TUFT1 CA14 KIFC1 NAIF1 THSD7A SSR1 TCF3 DNAJC10 PER2 PRKRIP1 CLPTM1L PNRC1 TBR1 TRPC6 VCAM1 SPCS2 ASPH NINL FANCI LONP1 MYO1E UNG SLC35F1 CAMK2N1 SKP2 ST7 KCNJ10 RAB3D VEPH1 PCDHB9 MLC1 IRF1 ATG9B FGFBP3 COPA SCUBE1 TTL ITGA7 NDE1 H1-3 TPBGL BTBD6 CENPF BUB1B FOS KLHDC8A HEY1 ARPP21 ETS2 SYVN1 CHAC1 ENO1 SLC26A6 NR2E1 TMED7 TP53I11 SMARCD3 JMJD6 ALG2 PEA15 LRATD1 KIF26A MC1R STON1 DOK5 LFNG IQGAP2 RPL36A ALDOA NFIX SPTBN2 JPH4 ZNF730 MCC XRRA1 OSBPL5 SYNM COL4A6 AKT1 CLK3 JUN CYRIA SNTA1 KIF4A SMAP2 RASSF1 SPRY4 IARS1 TCAF2 RUNDC1 FSTL5 MCM5 FURIN NEB LPCAT4 KCNN3 TRIM9 NES NPHP3 DDAH2 BET1L CDCA8 MASP1 CDHR1 RFTN1 PALMD CAMK2N2 UBE2T COLQ FAM43B ILDR2 SLC16A3 MOB3B ZNF841 KCNQ3 DPCD RNF181 GOLPH3L EFHD2 ZNF622 ZBTB2 AKT3 NCKIPSD RCBTB1 DIRAS3 APCDD1 GBE1 ENO2 ZNF219 PEX5L SIAH2 USP36 SEZ6 NCAM2 PTTG1 VGF CREB3L2 SPSB2 LHX2 CAVIN1 CNTNAP2 TYRO3 INF2 IBA57 CKS1B ELOVL2 NGLY1 OTOF PELO CEBPG ARFIP2 POLD1 EFR3B ADGRL3 C1orf216 GPR146 MYORG ZNF367 DNAH1 DNAJB14 PPA1 CDK5 HSPA5 DLL3 LNPK LY6H ADRA2A PGAM1 MTA2 HK2 LHPP MLEC DRC9 PCDHB6 RNF113A TSPOAP1 HLA-C POU4F1 SERTAD2 ABCC4 FAM181B MRPL17 TAPBP SESN2 TNFRSF25 NHLH2 MPPED2 KLHDC7B PRR11 GOSR2 DBI NDST4 ADM GPC4 TRH CEBPB LRRC3B NDC80 FAM216A GNG12 COL11A1 CRACD HRK ARMCX3 TIFA TRIM59 ARHGEF37 TPI1 KIF18B MAP2K1 GSTA4 MAD2L1 ARL1 SLC44A5 EMC9 KDM4C SERPINH1 CCPG1 PRRT2 NIBAN1 RAB26 SEPTIN3 HNRNPAB SIL1 PLEKHO1 GOLT1B LRRC59 EFNA2 FNDC4 CARTPT PRC1 DNPEP SLC12A2 ZNF395 PLEKHA2 MPV17L2 PIGA ZNF217 SEC63 ALKBH5 H2BC5 CPNE2 ULBP1 IGSF21 TACR2 FADS1 PCYT2 ENDOG LMAN2 NSMCE4A SRC POMGNT1 GALK2 SHF BUB1 TNFRSF12A DLGAP5 PAX6 TMEM97 LMNB1 PKM SH3BGRL HRH3 CIART ADAMTS9 TMED10 NEURL1B BNIP3L SEC23B WARS1 NOL3 ATP6V0E2 ABCB6 TENM2 AK4 SNCA PBK KISS1R H2AC11 TMEM255A YARS1 ZDBF2 TFAP2C ABAT GPI PDIA3 SEC61A1 TRIM66 MSTO1 SEZ6L GUCY1B1 DIPK2A ECE1 COPE LRIF1 SLC39A14 PRDM8 TBL2 SLC7A5 PNPLA8 AMPD3 VAT1L MIDEAS TLE2 ADCY2 HTR2A IGLON5 SYTL2 ABCC1 EPB41L4B TOP2A ID4 BEND5 PDGFRB ADCYAP1R1 MYO10 PRTG TNR CANX LZTFL1 RHBDL3 PGM3 HID1 NFIB MANF WFS1 FARP1 PSME1 CABIN1 FABP5 OBSL1 CENPV CCND2 PRKAR1B MFSD2A PGGHG STMN1 SEL1L3 HMGA2 SOX4 SLC35B1 AARS1 PDE2A KIF23 ARHGAP26 AP3D1 ADCY8 ERN1 KLF4 LRRN2 SSTR2 PMM2 WSCD1 TMEM263 BCAN UBR3 EYA1 SIPA1 HEBP2 CORO2B KCTD16 DNAJC3 DDIT3 ANLN NDUFS5 ODAD4 CRELD2 ST18 MARS1 MUC20 SPHKAP RNF150 DSC1 ADAMTS20 SUSD2 NEUROG2 SCRN2 TMSB4X CHST6 MCHR1 SLC3A2 ANGPTL4 ZNF667 RRM1 QPCTL H2BC18 DDOST PPP1R1B LRRC4 SERP1 GPR26 RORA HMGB1 CCDC28B MTHFD2 PREB NRIP3 TFRC PFKP MPI DACT1 NNAT TMEM106C SERPINI1 TMTC1 KLHDC8B TAGLN LEF1 RSPH9 TNXB NCOA7 NEIL2 WDR86 PI15 PGM2 PLXNA2 HELLS ADM2 TROAP RESF1 DYRK2 ATP1A2 RCOR2 GJC1 PRXL2A CACNA2D1 FAM114A2 ZIC5 HSP90B1 ARHGEF25 ST3GAL1 DGCR8 PRDX1 TPX2 LIMD2 NFE2L1 BCL3 ATF3 DNAJB11 RSPO3 CNTLN CHRDL1 MAPK11 PCDHGB6 PPARGC1A H1-2 YBX2 MKI67 COL7A1 NHLH1 P4HB PHLDA1 ACTN2 GOLGA5 CDH15 IL1RAP GALNT18 ASCL2 MCM7 ECEL1 SLFN5 CALU TAGLN3 CARS1 FKBP14 PON2 STK17A SYNE1 SURF6 IGFBP2 FBXO16 MLLT11 S1PR1 RUNDC3B INHA GAP43 INCENP AK3 CEP55 ERRFI1 ZNF215 MNMIP1 STC1 FGFR3 SDF2L1 VLDLR EIF2AK3 KIF14 MGLL GOLGB1 SLC16A6 SPATA17 GAREM1 PPP1R3C SAP30 SLC35E1 TRIT1 CITED4 CAP2 FNDC3B KIF2C BCL2 PPP1R16A FN1 MFAP2 COPB2 LAMA3 TUBA1C NCAPG SERGEF GORASP2 FTL PER3 E2F1 EZR MTERF2 TMEM50B STX5 BAZ1A MYT1L CELSR1 CACNA1B AK2 GAS1 ASAP3 PIH1D1 EFNB1 STC2 CENPI ZBED1 SLC25A5 FZD8 FOSL2 ASNS MPDZ TCP11L2 OS9 PRMT2IP GAL3ST4 GABBR1 PCDHB3 SQLE HEMK2 NEUROG1 EDN1 MRPS6 TMSB15A FAM217B ANKRD37 ZNF845 RGS7BP UBE2O SLA HMGB3 CENPE UGGT1 ADAM12 KDM7A PREX1 CNNM2 ANKRD13B H2BC4 NEK2 JPH1 NFXL1 MIMS2 AMER2 PCDHGC3 MXI1 MYBL2 KCNH7 CCNB2 ATP2B4 KPNA2 HDHD5 B9D1 GFPT1 CDCA7 AFAP1L1 PRSS53 BARX1 ZNF470 CLGN ADPRS MAST4 HIF3A SEC61G PAICS COL6A2 SLC39A7 KLHL3 CDK5R1 RHOU KIF22 GCC1 CDH24 SOX11 SLC1A4 GUCY1A1 MTA1 MGAT5B MIS18BP1 OTX1 TMEM98 PYCR1 TMEM132A KIAA2013 SFMBT2 PPP1R17 POTEF MCM4 ZWINT TRIM39 PDIA4 PLOD2 GNAI2 KCNAB3 DNAJB9 PCDHB4 TMF1 ELOVL1 SLCO5A1 LTBP4 NANS MFNG GPR21 CISD2 CDK2AP2 SPEG GPRC5C GOLGA7B TMEM214 AMH IGFBPL1 G0S2 SEC31A PCNA GPC1 XPR1 MAFF EDEM2 TMED2 CNR1 RASSF7 PRDX4 RIPOR2 SEC14L5 MTHFD1 KLHL25 ZEB2 HTRA1 NAMPT PRKX ZNHIT1 HK1 KIT SRBD1 RASA4 IGSF3 PPP1R3B LRRC55 VKORC1 GPT2 GTPBP2 PDGFC IL17RD SEMA5A NDUFS6 DAB1 PELI2 RAB20 THAP5 POFUT4 MPPED1 COL16A1 SAXO6 FDPS NEDD9 PTCH1 PIPOX TUB PDIA6 PDK3 HMOX1 PARP8 SH3GL2 FBLN1 VASH1 TES NEBL C1QL3 NDST3 B3GNT4 TRIM5 ZFAND2A FGF11 MID1 DPY19L1 CHEK1 PHACTR3 NUSAP1 SLC7A3 CAST COL4A5 BCL11B RPN2 DHRS2 PHF19 MINDY1 KDELR2 WSB1 H1-5 HEG1 BORCS6 TUBB2B ALDH1L2 CGNL1 SYNPR NTS GPR12 PFKFB3 VCAN NPTX2 TMED9 WDHD1 SORCS3 NUCB2 LMO3 GOLGA8A AKAP17A FICD C2CD4C ARRDC2 LMO7 MYCN NOCT MAGT1 TMEM35A DAPK1 STT3A BHLHE41 FAM162A SNN SGO2 ST8SIA2 UFM1 DDR2 CEBPD EMX2 RASGRF1 HSPA13 TTYH1 SIDT2 CUBN UBALD1 HUNK SURF4 ARMH4 TMT1A CYGB CDC20 SSR4 CBX4 HPCAL1 IRX1 HM13 MPP2 LMLN SHB ARL6IP5 SLC38A10 TMSB15B MIMS1 KDM4B SHISA2 CLMP LPAR2 ISCA1 CALB2 EPRS1 KDM3A UNC5A RWDD2A TMEM258 PCLAF MCM6 NPHP4 MAF ATF7IP VDAC1 DDIT4 GNL3 BCHE FOXG1 H3C12 UAP1 COXFA4L2 ANKRD13D DLL4 DMGDH TNFAIP3 GPHN TADA2B NHSL1 UNC5B GARS1 KIF18A ZNF724 TRIM71 TSPAN18 TNFRSF10D ATP2B2 EFNB2 SLC2A3 DTL F2R TSPYL2 ZBTB7B EDEM1 HDAC9 PALM CYP2R1 PDK1 B3GNT2 SAT1 DKK3 DNAH11 TRAM1 GSTK1 CCND1 HEY2 VEGFA HES6 TTK BNIP3 CCDC85C EPHA5 HLA-E SPRY1 EPB41L3 MYCL NR4A1 CHRM3 FBN2 KIF20A RAB11FIP1 CFAP96 AURKA EGFL6 RSAD1 NAPEPLD CLU SSR3 RAB11FIP5 RIOK3 LZTS1 CHST1

Column: NIHMS1525420-supplement-Supplementary_Table_3.xlsx-48H_Hypoxia_DEX_genes_minus_con-GeneAnnotation
Caption: fold change ≥ 1.5; hCS from 3 hiPS cell lines in two differentiations experiments; **Supplementary Table 3**
Genes (1350): MCM7 FAM43B ACTN2 MAD2L1 MID1 PAICS CELSR1 C18orf54 KCNJ10 PRKAR1B SSTR2 MT-ATP6 NSMF TRIM66 HMGB3 GOLGA7B LMLN UCP2 BUB1B PDIA6 GPX3 EFNA2 ASPM GULP1 SMC4 NDUFS5 CLVS2 NPHP4 MRPS6 CENPU MDGA1 TEAD2 TRIM13 GPM6B CHPF2 GPRC5C DBI RWDD2A PDIA4 PRXL2A H3C10 UAP1 CIART MT-ATP8 PPP1R3B SQLE JPH4 RCOR2 MT-CO2 VCAN SERPINH1 CCPG1 LFNG UBE2O ATP1A2 MIDEAS C1orf216 MAGT1 NME4 GCC1 PLCH1 KIAA1671 MYO1E TNFAIP3 APLN NECAB1 KLHL21 DNAH11 BNIP3L WARS1 ABAT DACH1 MXI1 KIF22 FJX1 SEPTIN3 PHF19 NUS1 FBXO42 SYNE1 CUBN IQGAP2 SESN2 PSD3 ZNF217 CCDC85C CCNA2 TCEAL1 ATF4 KCNIP3 SLC26A6 PLXND1 KCNN3 NES LRCH1 STK17A H2BC11 TRIB3 DDAH2 ADAM28 SEC11C COPA GFPT1 YARS1 SH3GL2 UBE2C HPCAL1 BARX1 CPNE2 MAF PCK2 ZNF219 MMS22L FDPS GPR26 GALNT18 ARHGAP26 SLC6A9 FZD8 CEBPD CABP7 GPR12 TUBB2B EPB41L4B PELI2 GUCY1B1 IQGAP3 CYFIP1 FOXP2 GOLT1B MSI1 FBXO16 SLC3A2 H2BC9 NAIF1 PDGFC CDH15 SERP1 CAMK2N1 RESF1 PELO EGLN1 BCL3 SRPRA ADGRL3 FDFT1 GAREM1 CEMIP KIRREL1 GADD45G SIDT2 GPR146 MAFB ALDH1L2 PRKX ANKRD37 CAMK2N2 CGNL1 DAPK1 TP53I11 CENPE MUC20 NINL FEZF2 OSBP PI15 PTGFRN PXN ZNHIT1 ZBTB18 H2AC11 GNAI2 HLA-B CISD2 ASNS MCM5 CDK18 AK3 CPLX2 WDHD1 METRN MYORG TMEM50B KMT2C MT-CO3 GJC1 EFNB1 SLC16A6 TUFT1 RORA KISS1R RNASET2 NRSN1 GABBR1 DNAJC3 LMAN1 GDF7 CCDC28B ABRACL BIRC5 PEA15 DACT1 PBK EMC9 MAP1LC3B PEX5L H2BC5 SSR2 RAB20 HRH3 H2AC16 H2AC12 ATF7IP HES5 BCAT1 ZFPM2 PKM CAPN6 PDGFRB STMN1 DHCR24 NEBL TMEM214 GAS2L3 SEL1L SEC23B GAREM2 RAB3B MANF DOK3 LAMA1 TES GPHN BCL11A SERPINI1 SYNM NPHP3 DNAJC10 H3C8 ESPN MGLL PTPRC IARS1 H2BC14 RASGRF1 SELENOS FBXO25 OTUD6B FICD MTA1 GOLPH3L IGFBP3 HEY2 CALB2 IBA57 ZNF724 RGS7BP CXCR4 TMEM258 SLCO5A1 ELOVL1 RNF181 FNDC4 CEBPB KDM5B NEK2 ADPRS POLD1 H3C7 SUMO3 LYSMD3 UHRF1 STK17B PCDHB9 AKT1 FGFR3 NEUROG1 MEGF10 ANLN VKORC1 UBE2E3 PREB SOX5 CDH24 MYCL SFRP1 CACNA1B TRIM59 PPIB SLC4A4 POU4F1 TPI1 SEZ6L PRTG RPN2 MT-ND4 ERO1A BEND5 DDR2 INSIG2 KIF14 ARMCX3 SLC9A8 ZDBF2 AP3D1 H3C12 FBLN1 BHLHE40 CCND2 TBC1D22A ZNF367 TMEM98 TTYH3 MASP1 TACR2 CENPH STC2 AASS FUT9 CHST2 GABRE BCHE LPCAT4 ZWINT FABP5 TIFA ODAD4 ADAMTS10 EFR3B MCM2 KIF18B RFTN1 S1PR1 AGAP2 KLF10 LEF1 PTN RUNDC3B EFNB2 OSTC RNASEH2B AOPEP TTL HK2 NAMPT MLC1 NEUROD2 PPP1R1B SEC24D ARHGAP45 B3GNT2 SLFN5 PRSS53 TRIM9 NAPEPLD SLC39A14 PGM3 TFAP2C PNRC1 UBE2T CYP2R1 GATM ZNF331 HYOU1 USO1 TNFRSF25 MCM4 SOX4 EFHD2 SEMA3A SEC14L5 CDK2AP2 ARFIP2 GPC4 TTYH1 CFAP44 PCDHGC4 ZBED1 MPDZ CORO2B MIS18BP1 AKAP17A B3GAT2 ZNF470 NEUROG2 EMID1 PTGER3 PALM MXD3 H1-2 DNAJC25 FANCI KDELR2 H2BC12 PRC1 HEMK2 CNTLN TSPOAP1 HERPUD1 ERP44 NDRG1 ZNF845 MOB3B KATNBL1 HID1 NEUROD6 AURKA TMF1 IFI44 PRDX4 SLC35B1 SEC61G SSR4 SEZ6 PNPLA8 NCKAP5 GAL3ST4 CYRIA CRELD2 BEST1 NHSL1 CENPI CLU INCENP SEC63 FNDC3B ADAMTS3 PIH1D1 OTOF CTSC RNF150 PYCR1 MLLT11 P4HA1 SYTL2 CD9 TRIM39 MTA2 CLGN MRPL17 CITED4 NHLH1 BCAN HMOX1 NUSAP1 GMIP GPM6A GPR85 MYO5B PSME1 THRB SRGAP2 KIF26A EOMES SEPHS2 LDHA SLC25A5 MAFF H3C11 SRC LPAR2 RELN TSPYL2 PHYHIP EDNRB PGAM1 TFRC CYB5D1 PDE1A PLOD2 ROBO3 EARS2 HSPA9 TMT1A KIF2C SLC35F1 C11orf87 XRCC2 ESPL1 OTX1 E2F1 COXFA4L2 LAMA3 FAM114A2 IRF1 TCAF2 IER5L SYVN1 WSCD1 DAB1 DNAJB9 PCDHGB4 SSR1 RAB3D HLA-C B3GAT1 GOLGA8A EIF2AK3 SND1 DGCR8 CDCA7 PPA1 P2RY11 ARPP21 PGK1 OS9 XBP1 MPPED2 SDIM1 SMAD7 PLK1 SLC16A3 SIAH2 DIRAS3 THSD7A RPL36A LIMD2 TMED2 PCNA SLC12A2 PCDHB4 DLGAP5 RASSF7 SIPA1 GUCY1A1 IL17RD ULBP1 NDUFS6 EYA1 BHLHE22 STMN2 TMEM38A RNF182 ENO1 APCDD1 SMAP2 AK4 C2orf81 DNAH1 BLOC1S4 GMPPA VOPP1 PID1 BTBD6 CAP2 RHBDL3 HTRA1 AFAP1L1 TIMP2 TMEM169 DDX41 JUNB PHLDA1 WDR76 FOXG1 RRBP1 BTG1 COL11A1 VEPH1 ADCY2 SLC35E1 EMX1 ST7 PDIA3 NDP GPT2 TMTC1 PCDHGC3 SLC1A3 ATG13 CELSR2 FSTL5 CHPF ZNF622 PLK4 SRPRB TMEM35A WDR25 FRMD4B DPY19L1 LRRC3B F2R VASH1 NNAT PER2 CHST6 MYCN ERO1B EML1 DNAJB14 ARHGEF37 MAP6D1 SCRN2 TMEM106C KCNA1 STOX1 IL33 PRMT2IP BCL2 DHRS2 MFNG PLEKHG5 TNFRSF10D CEBPG WFS1 EPB41L3 NCAN PON2 SIL1 ECEL1 GPR21 TROAP DKK3 ALDOA SLC33A1 HEY1 TRIT1 SPATA17 TVP23B SHB HLA-E DSC1 SUSD2 KDM4C KDM4B COL6A2 ANKRD13D GBE1 CENPV MFAP2 DOK5 ATP2B2 KCNQ3 CYGB FSTL1 ADAMTS9 H2AC18 SLITRK1 ENDOG ARRDC2 ST6GAL2 PDE2A PIPOX G0S2 CHRDL1 PHACTR3 EPOP EMX2 B9D1 LRIF1 AIF1L TMED10 MAPK11 RACGAP1 FAT4 SCARA3 HSPA5 FOS TSPAN18 LOXL2 H1-3 MPP2 NANS ABCB6 THAP5 NDST3 B3GNT4 ADAM12 ABCD2 SPRY4 H3C6 COL4A6 SNN LIN7A SLC12A1 TMSB15A FKBP14 SLC8A3 KNL1 PDK3 PIK3C3 JPH1 ZNF841 DEPDC1 ERAP1 BET1 ADORA2B ZNF730 FAM181B TSPAN4 RUNDC1 MPST RSAD1 CRY1 RAB26 PTCH1 IL1RAP TNIP1 DNPEP SEC61A1 GFRA1 UNC5A TNXB EGLN3 CLBA1 ZNF667 BAZ1A TENM2 OLFML2B RTKN2 HMGA1 BET1L TNFRSF12A ATG9B CBX4 ANKZF1 NCOA7 DERL3 ECE1 SPATA31G1 PLXDC2 UFM1 HSP90B1 SAPCD2 SLC7A3 MGAT5B RASA4 AEN DRC9 KIF3C GOSR2 PFKP SKP2 GOLGA5 CANX GAS7 SOX9 RNF126 OSBPL5 SLC17A7 EDEM1 PMM2 TBR1 TMSB15B DDOST EDEM2 HIF3A GTPBP2 LTBP4 PARP8 UNC5B NFIX SPCS3 TARS1 TAGLN TMEM132A ANKRD13B ZNF654 C1QL3 KIFC1 PFKFB4 CLK3 SPHKAP SHF PLEKHG4B GSTA4 SYNPR FARP1 H1-5 KCNH7 SGO2 PIF1 HELLS LMAN2 KIF23 FAM43A PAX6 MINDY1 RNMT P4HA2 CENPF MC1R ARF4 CHST1 SPRY1 CRACD ZBTB7B DLL4 SURF6 SNTA1 CA14 STC1 PGGHG LRRC4 COL7A1 DMGDH EPHA7 COLQ MYH15 PIGA POMGNT1 MYBL2 PPP1R15A LRRC20 AMH GPC5 BHLHE41 WSB1 DCX MIMS1 ATAT1 VPS37C GPC1 VAT1L POTEF GALK2 SNCA GNG12 KLHL25 ARSB ADM CREB3L2 VSTM2L LRRTM3 ST8SIA2 MTHFD1 ERRFI1 MYDGF H2BC17 AZI2 COPE MAP3K21 TMEM145 SDHAF1 KDM7A LONP1 NDE1 SCUBE1 TAPBP ACSS1 DRAXIN AURKB MMP15 FADS1 FKBP2 SHISAL1 TUBB4A VWA1 COL4A5 MCM3 CDHR1 MYT1L CNIH2 H2AJ NEIL2 SSR3 TLE2 AK2 NTSR1 BCL11B TMEM97 ID3 ACACA PTTG1 LIX1 GADD45B H2BC13 KCTD16 PDIA5 XRRA1 NCAPG GPI USP37 PCLAF POFUT4 HRK ECT2 RRM1 ELOVL2 SAT1 CCDC163 ADM2 VCAM1 PDE4C PDK1 FN1 KLHL3 SLC24A2 MPV17L2 ANKRD11 FAM217B DUSP5 RIOK3 HNRNPAB MCC SH3BGRL KCNAB1 DTL FURIN VEGFA TXNDC11 PAM DIPK2A PTPRH MTHFD1L SLC38A10 EGFL6 XPR1 PTPRN SPATA2 FAM162A WIPI1 CKAP2 ZBTB2 HK1 LRIG3 TAGLN3 LZTS1 RASSF1 KPNA2 UNG DLL3 NUCB2 RIPOR2 PRDX1 CDK5R1 MLEC PPP1R16A CCNB1 HTR2A CEP55 AMPD3 SEMA6C MNMIP1 TBL2 SPTBN2 PRRT2 SEC31A NOG LOX DMRTA2 RASSF2 RHOC NCAPH2 IGFBP2 SLC6A1 PLXNA2 KIF4A KIT TRIM5 DDIT4 PRR11 TMEM39A SPTY2D1 JMJD6 EZR SLC44A5 H2AC4 FKBP3 BUB1 MTHFD2 GNL3 KCTD11 SRP14 IDE CAVIN1 NFIA EPHA5 TRAM1 ZNF215 MPI SELENOK GTSE1 XPOT TCF3 ALG12 UBR3 UGGT1 PER3 NBPF10 NCAPH ZIC5 CNR1 ALKBH5 AMER2 SLC2A3 UAP1L1 HDHD5 PCDHGB6 PRDM8 RTN4RL1 ERN1 PALMD ENO2 SPEG SLC39A7 MICAL1 MAPK12 H4C13 TRIM71 DENND1C CHRM4 TMEM255A ASAP3 HSPA13 LRRC55 NGLY1 CALU UBALD1 IFI44L TOP2A PSRC1 ABCC4 NCKIPSD H2AC14 HMGB1 AMBN DDIT3 IFI6 KDM3A NTS AARS1 LZTFL1 CCND1 DPCD TPBGL PREX1 ADCYAP1R1 BNIP3 MARCKS SEMA5A PCDHB6 NIM1K PPP2R5B ST18 RHOU LMNB1 GADD45A LRRC59 CDC20 FGF11 SPAG4 STON1 ARL6IP5 PPP1R17 ASPH ADAMTS20 PMP2 DDIT4L TMED7 IRX1 HEG1 CHEK1 TMED9 RAB11FIP5 PCYT2 ZEB2 NPTX2 SPCS2 TRH BORCS6 LRATD1 DYRK2 CAND2 NIBAN1 PPARGC1A DERL2 RYR2 SLC2A1 ATXN2L FBN2 FLOT2 RPS4Y1 DNAJB2 NRIP3 PFKFB3 SLA SMIM14 N4BP3 FTL H4C1 ADCY8 ADRA2A ISLR2 RORB DRC8 GAS1 HM13 NHLH2 MKI67 ULBP2 MTERF2 LHX2 PTPRZ1 ARHGAP11A EDN1 RAB11FIP1 PDE10A CARTPT LRTM2 H2BC18 KLHDC8B MCM6 NFE2L1 ATP2B4 LMO3 HMGN3 PTP4A1 MCHR1 PCDHB3 CLPTM1L RCBTB1 TUB ASCL2 INF2 RPN1 INHA CTDP1 TTK ATP6V0E2 CHRM3 P4HB KLF4 CACNA2D1 VDAC1 CALR QPCTL GAP43 CHAC1 MAST4 COG3 FAM216A H2AC17 SHISA2 RLF HUNK GORASP2 CNTNAP2 PLOD1 FABP7 SAXO6 H3C4 CDCA8 STT3A MPPED1 ACAT2 IFT70A LRP3 HDLBP KCNAB3 NEDD9 CSRP2 ISCA1 ABCC1 SERTAD2 NAE1 WTIP JUN IGLON5 GYS1 SRBD1 ARHGEF25 WDR86 MYO10 SERGEF TNR ROGDI NOCT KIF11 GSTK1 KIAA2013 P3H2 TCAF1 SEC24A KIF18A SDF2L1 PTH1R FOSL2 PHLDB1 TMEM163 CNNM2 RUSF1 LNPK C2CD4C QPRT HMGA2 PTPRO ADGRB2 TUBA1C YDJC COL16A1 CKS2 ETS2 RPP25 PLEKHA2 RASGRP1 NSG1 GPR155 MELK KIF15 MAP2K1 TCF4 IGSF21 NFXL1 NR4A1 TMSB4X NCAM2 NR2E1 RAB39B TRPC6 USP36 MIMS2 SOX11 TLE5 STX5 SORCS3 ARMH4 JMY LHX9 CEP97 CAST CKS1B HEBP2 NSMCE4A ADCY1 NOL3 ST3GAL1 YBX2 PLP1 CDK1 PLEKHO1 WWC1 CDK2AP1 SHMT2 COPG1 RSPO3 TMEM200C GOLGB1 MFSD2A ATF3 VGF DNAJB11 SLC7A5 NEB SRP54 NEUROD4 PGM2 RAI14 WNT10B MBNL2 KIZ TMEM263 TAF9B ALG2 GOT1 KLHDC8A SEL1L3 PPP1R3C HILPDA CCDC30 SURF4 PLCH2 KIF20A SPSB2 ASPNAT AKT3 LMO7 ILDR2 PPP1R9B CFAP96 DERL1 ANGPTL4 NDST4 FGFBP3 TADA2B SYNE2 KLHDC7B CABIN1 DUT FAM111A H4C9 VLDLR TUBB PDZRN3 OBSL1 PRKRIP1 MICALL2 H2AC13 SLC7A1 TYRO3 GRPEL1 RNF113A HDAC9 TPX2 TBC1D1 PANX2 SLC1A4 PPFIA4 ZNF395 CHST10 SAP30 ATF5 NAB1 LY6H SNCAIP LRRN2 H3C1 HJURP NEURL1B MT-ND3 CARS1 PIMREG COPB2 IGFBPL1 DTNA RAPGEF4 SFMBT2 H3C2 GPR63 ARCN1 HES6 MAZ CDK5 ARL1 EPRS1 NFIB INHBE TSKU RSPH9 NETO2 ZFAND2A ID4 IGSF9 IGSF3 ARRDC4 KLHL14 ITGA7 MSTO1 WDR45B RNF112 EPAS1 CCNB2 ZNF70 LHPP TCP11L2 PMS2 ARID3B CLMP SMARCD3 NDC80
